Paper: PMC5846771
Source: Rummagene, which extracts columns of genes from supplementary tables. Genes are given as human symbols even where the study used another organism, and not in the table's order.

Column: pone.0193928.s001.docx-0-Patient
Caption: coordinates for all detected rearrangement breakpoints are given in Table 1 and in the **S1 Table**  Complete list of unique intra- and interchromosomal events.(DOCX)  Click here for additional data file
Genes (6): KMT2A NAT8 PAX5 RUNX1 RUNX2 RUNX3

Column: pone.0193928.s001.docx-0-Gene_Feature_A
Genes (27): ABL1 ADAMTS20 ADGRE1 ANO5 CPA6 ETV6 FBXL7 GXYLT1 HHAT JAML LLGL2 MAP3K13 MFF MLLT10 MTHFS MYH11 PBX1 PKD1L1 PML PSPH RALGAPA1 RAPGEF3 RUNX1T1 SDHA STPG2 TENM3 THAP5

Column: pone.0193928.s001.docx-0-Gene_Feature_B
Genes (27): ACTR3B ADAMTS20 BCR C11orf65 CBFB ETV6 GFOD1 JAML KMT2A PANK2 PSPH PTPRJ RALGAPA1 RAP1GDS1 RARA RUNX1 SESN1 SEZ6L SLC4A10 ST3GAL2 TAFA1 TCF3 TENM3 TPI1 TRA UNC13D ZFAND6
